Source: Rummagene, which extracts columns of genes from supplementary tables. Genes are given as human symbols even where the study used another organism, and not in the table's order.

Genes (46): LOXL2, TRAM1L1, ADSS1, NDRG1, APLN, PLOD2, ADAMTS15, EDN2, VEGFA, NOG, LOX, TNFSF15, ENO2, AQP1, BHLHE40, HSD17B2, MEGF6, FABP4, PPP1R3G, CALHM6, BNIP3, EGLN3, HMOX1, SPAG4, RAB17, CLDN3, ANGPT2, NPTX1, TMEM158, PPP1R13L, NNAT, ADORA2A, GALNT15, NMU, RASSF4, INHBA, BNIP3L, STC1, SLC2A1, SYTL2, ERRFI1, STC2, ADM, P4HA1, ANKRD37, AK4
Column: 41420_2024_1903_MOESM1_ESM.pdf-0-Gene

Genes (45): NARF, RAB3IL1, H2BC5, SIRPB2, SDCBP2, DDIT4, NPR3, SLC30A3, SLAMF9, CALHM6, APOLD1, ST8SIA6, SLC22A4, P4HA2, ZFP57, SLC2A3, NAA11, ASB11, GRIN3B, ADRA1D, PLAT, AKR1B10, ADGRV1, TGFBI, SLC2A14, AKR1B15, PLAC8, SMAD7, IFIT3, TMEM45A, HOXD1, SDSL, GOLGA8B, NGF, PNMA2, SLC7A11, HIF3A, PDLIM2, TUBA3E, CDCP1, ZNF395, ARRDC3, FGF16, GYPC, KDM3A
Column: 41420_2024_1903_MOESM1_ESM.pdf-1-DUSP6

Genes (45): TAGLN, DUSP1, CLCA4, PLAU, AQP10, C1QL4, H2BC1, PGM5, TNFSF18, MYCN, CDH11, CD82, PDE1B, TFRC, NTN4, GJB2, DNAH5, ZNF727, INHBB, PGM1, RALGPS2, GUCY1B1, CCDC190, UBD, IDO1, MYCT1, MAGI1, CKB, CFAP96, EEF1A2, TNFRSF10D, APCDD1L, LBH, TSPAN18, SLC22A23, GIMAP7, STARD6, ITGA11, FYB1, CNTN1, SCUBE1, SIRPB1, IFIT2, UGCG, ANG
Column: 41420_2024_1903_MOESM1_ESM.pdf-2-PRDM13

Genes (44): VSTM1, CRTAC1, FST, TCF7L1, BCL2A1, HPGDS, RNF39, TNFRSF1B, ELMOD1, PRB3, DOK7, WFDC10B, CORIN, AMY2A, IGFBP5, FGF1, MAGED4, SIRPD, PDGFRL, COL5A1, EDIL3, RAB40B, AKAP12, NPPB, TESMIN, CDKN1C, OAS2, ZNF704, LMNTD2, RTL3, PPARG, YPEL1, GJD4, IFIT1, HLA-DPB1, CCN5, UPB1, TBC1D3B, GIMAP5, BACE2, SIM2, MEDAG, PAEP, VLDLR
Column: 41420_2024_1903_MOESM1_ESM.pdf-3-CHRNB1

Genes (45): GDF5, CHST2, SGIP1, CCDC183, BGN, NCKAP5, TNNI3, SACK1G, SNX33, OR7G3, ASB18, CCDC89, OPRL1, MAP3K9, CCL23, CLEC3B, PFKFB4, RSAD2, TIMP3, IFNLR1, DPEP2, KLHDC7A, CXorf58, OR7D4, CSF3, ETDB, VCAM1, TM4SF4, CD48, MN1, OLFML2B, SHC2, C1orf21, PDK1, BICDL1, GPR88, IVL, CENPS-CORT, EFNB3, CCDC27, IFI44L, CNTNAP2, GPR142, BCL2L12, TMEM98
Column: 41420_2024_1903_MOESM1_ESM.pdf-4-PTGES

Genes (46): NRG2, MX2, PDE6A, HERC5, MRGPRX3, GRAMD2A, MX1, SLCO4A1, WDR64, FAM47E, CLVS2, UGT2A1, CPT1B, BPIFA2, GUCY1A1, SPINT2, GTSF1L, CXCL10, LYVE1, COLQ, PROC, ELSPBP1, C19orf67, RTP3, NKX2-2, ASAH2, DENND6B, SLIT1, VIP, FIBIN, IFI44, NFATC2, CIP2A, GPR18, PTGIS, PLA2G4A, TLE2, CABP1, ADCYAP1, KRT73, CFAP161, ALG12, SLC45A1, CNGA1, MXI1, LRRN2
Column: 41420_2024_1903_MOESM1_ESM.pdf-5-FBLN7

Genes (46): UCMA, ARX, GALNT5, NEURL3, MIA, FLT3LG, GDF7, CCDC158, RAB33A, CHRNA1, ZBTB8B, PRR15, NAV1, ACP5, HEY2, CMA1, OR1S1, CTSW, DRD5, PLEKHB1, OAS1, SLC39A5, TRMT1, RNF17, DDIT4L, HS3ST5, BPIFC, HERC6, ERBB4, CIMAP1B, S1PR5, LRRC25, OR2G2, SP140, PLD4, DNAH1, KISS1R, DOK2, RTP4, ADAMTS8, CPLX1, C16orf89, SNAI2, RGMA, ENTREP1, CLEC1B
Column: 41420_2024_1903_MOESM1_ESM.pdf-6-SEMA4B

Genes (42): LYZL4, OR8J3, OR2W3, NBPF6, CBX2, OR12D2, CALCR, PRG2, PPIAL4G, SDK1, MNMIP1, TERB1, COXFA4L2, FGF3, CIDEA, FRMPD4, RHD, SDR16C5, TP63, OPRPN, FAS, CALY, OR2L3, ASCL3, MC5R, LIPI, ZNF716, SIAE, KIF17, FBLN2, TEX44, TSPO2, PRKAG3, OVOL3, SLC6A9, PEBP4, KCNV1, EVX1, PIWIL4, CCND2, IL17F, FRAS1
Column: 41420_2024_1903_MOESM1_ESM.pdf-7-GIPC3

Genes (43): NKX6-1, MOGAT2, OR2C1, TGIF2LX, CAMKV, TBX15, GOLGA6L22, GYS2, AMER3, SPINK4, ATP6V1G3, SSC4D, KCTD16, OR10A6, VWA7, DEFB125, DEFB115, S100A7A, KRTAP10-4, TMEM40, TENM2, RBFOX1, DMGDH, SELL, DYDC2, C13orf46, LVRN, TMEM130, OR5A2, RBMY1F, OR10A3, MAFA, TBXT, ACSS3, FSAF1, ST18, LUM, EREG, PPL, ITK, TAS1R1, MACROD2, GZMA
Column: 41420_2024_1903_MOESM1_ESM.pdf-8-CAPN12

Genes (44): PCDHA13, H4C7, L3MBTL4, HDAC7, ITGA8, TF, F5, HHLA2, OOSP4A, GREM2, PRSS56, KHDRBS2, MRGPRX1, NOXO1, LY6H, EFS, ALLC, THBS2, VAV3, GOLGA6D, DGKB, EFCAB6, PDZRN3, LHX2, TDRD15, CCL1, FAM47A, SPATA22, MINAR1, DEFA3, VWC2, KLK12, DMRT3, MAGEL2, CR1, RGS7, LIF, APOBEC2, SNAP25, SEMG2, SERTM1, DEFB106B, CNR1, ITPRID1
Column: 41420_2024_1903_MOESM1_ESM.pdf-9-HTR5A

Genes (43): AADACL4, LDLRAD2, GJD2, RGS9, HEY1, GUCY1A1, KRTAP4-8, RIPOR3, TEX26, LRRC39, POLR1G, DCDC2B, SEMA7A, AGTR1, GPR174, ADGRG7, CD38, LRRC37A, NEUROD1, NKX2-8, OR5B21, SMIM2, CEACAM16, ACKR1, SCGB1D2, SYT10, CPED1, ARRDC5, OR6C4, SLCO2A1, THEMIS, OR3A3, ASPRV1, LRRC31, TP53TG5, SOX9, TMPRSS2, CSPG5, GNG3, CLCA1, KRT1, SYNGR3, PTH1R
Column: 41420_2024_1903_MOESM1_ESM.pdf-10-LY6G6F-_LY6G6D

Genes (40): ZSCAN4, ATP13A4, CXorf51B, FNDC8, AMELX, MYO7A, OR51A4, PLPPR1, ZIM3, SLC22A3, PDCL2, OCM2, SH2D1B, OR7A17, WNT7A, DPPA5, ANKRD31, KRTAP9-6, OR4K17, TRAPPC3L, ANO1, CASP14, AKR1C4, PRDM8, MORN5, ECE2, SPATA1, NEU4, KRT25, ADGRB3, AFF2, ACSM2A, NHLH2, PPEF1, ADAP1, SPMAP2L, KRT5, PAQR9, ANTXRL, GUCY1A2
Column: 41420_2024_1903_MOESM1_ESM.pdf-11-GCKR

Genes (24): AIF1, HRC, HECW1, NOX5, RNF182, MTLN, OR10AD1, PARD6B, PRR18, NPS, OR5B12, OR2H2, IFNA5, APOBEC3A, PRAMEF4, DPP6, CALR3, CFAP44, WFDC5, MAGEB1, CDH17, TBX2, CFC1, IDO2
Column: 41420_2024_1903_MOESM1_ESM.pdf-12-TRAT1

Genes (37): ACAT2, ZNF681, ZNF716, OVOL3, CXCL13, TM7SF2, GARIN5A, SCD, ERG28, NPTX1, MSMO1, OR10Z1, FOXS1, SREBF2, CA2, RAB3IL1, MEST, COLQ, FAM13A, LDLR, SQLE, FABP3, INSIG1, MYCBP, TCF4, AGMO, SH2D5, OR8J3, MKI67, ANGPT1, PNPLA3, MIER2, MUC12, DOK2, CDC25A, CYP51A1, SC5D
Column: 41420_2024_1903_MOESM1_ESM.pdf-13-Gene

Genes (44): PRKG2, FOLR3, H3C10, TUBA3E, NOPCHAP1, CYP26B1, HAPLN1, CRELD2, OPLAH, ART4, ITK, PCDHAC1, PDIA4, PPIAL4G, DEPDC1, GDF3, MGARP, H2BC11, INA, NR6A1, ELMOD1, GFI1, DHRS2, TMEM100, DMBX1, TNFSF10, GGT6, LRRC37A, ERVFRD-1, GJB4, CEND1, CCL23, GRXCR1, UBE2S, PSG8, HLA-DPB1, HES6, PLA2G3, NEB, FAM111B, MSH4, ACMSD, CIZ1, E2F2
Column: 41420_2024_1903_MOESM1_ESM.pdf-14-FRMPD4

Genes (45): HSP90B1, HAND2, ATP6V1G3, CBLN2, ALDH3B1, LSS, OCM2, MEN1, CLEC9A, SLC7A9, SCYGR4, CT45A3, OR7G1, PRSS56, PCSK9, ZFP57, ANKRD33, IGFALS, ESS2, C12orf56, KIR2DS3, SMIM33, SLIT1, PLEKHB1, NKX2-2, ARX, CRIPTO, CCDC150, OPRPN, MUC13, PTN, GOLGA6L22, TXNIP, KIF5A, H2BC1, RASSF10, WDR72, TNFSF14, TUBA4A, VIT, LRIT2, ST6GALNAC1, GEM, SEMG2, LPL
Column: 41420_2024_1903_MOESM1_ESM.pdf-15-LIPJ

Genes (42): MT1G, SPINK4, LAMB3, SPANXC, TEX44, ZNF273, MEOX2, OTOL1, CDH22, WNT7A, FYB1, C4BPA, NMBR, LSP1, TMEFF2, NDUFC2, CEP57L1, FOXA1, LRCH1, NHLH2, OGA, KRT73, TAS2R46, DARS2, KRTAP4-5, C1orf185, S100G, H4C5, SPANXN1, OR4K1, KCNV1, SQSTM1, SCN3A, TENT5A, MYCBPAP, CBX2, ELMO3, ENO4, SESN3, GPR18, SIM2, BIRC7
Column: 41420_2024_1903_MOESM1_ESM.pdf-16-MANBAL

Genes (43): DNAI1, ELP4, DMRTB1, DUSP26, GHRL, FOXI2, L3MBTL4, C19orf67, NAP1L1, KLRG1, IQCF3, MEIS2, OR56A1, ZNF630, LRRC69, MOBP, TERB1, H4C7, TBXT, TAS2R19, NKX6-1, BHLHE23, PMIS2, SH3BP4, TM4SF19, MFAP5, GDF11, PRAMEF4, THEMIS, BICDL1, NIN, CST4, IFIT1, GYPE, GPNMB, PSG7, SLC22A1, ORM2, PPP1R2C, ITGAX, IFI44L, H2AC1, KRT25
Column: 41420_2024_1903_MOESM1_ESM.pdf-17-KRTAP9-4

Genes (45): IL18BP, ATP1A3, CAPN12, OPN4, CCL3L1, SPI1, CSF2, BLOC1S1, C12orf57, APOL5, PASD1, PDLIM2, ECE2, GSTA2, CTSW, KCNH4, GJD4, SLA, TAS1R1, ITPRID1, UGT2A1, OR52K1, NHERF4, OSCAR, SPN, CST2, PCDHA4, PALM2AKAP2, BICDL2, OR12D2, ADGRF4, CCDC152, SMG9, ZNF727, OR3A3, SULT1C2, TAS2R20, PDYN, CLEC3B, OR7D4, KRT1, SH2D1B, PRSS35, CLEC1B, DYNAP
Column: 41420_2024_1903_MOESM1_ESM.pdf-18-MTMR8

Genes (43): TMEM178B, IFITM1, NXPH1, ALG12, NGF, CHFR, KLK8, NAA11, ZNF729, BMP5, GABPA, MAGEA3, CLDN25, SLC8A2, TENT5C, SSC4D, TMEM200B, SLC28A2, DEFB104B, TNNI1, ASNS, ERICH4, GDF5, AR, HTR2B, KRT35, GALNT14, SLC16A6, OR52D1, CD2, TMEM71, CIP2A, LCE5A, JDP2, RSAD2, SIGLEC11, TEX47, CHAC1, OR2V1, GPN3, TEX15, LDHAL6A, FERMT1
Column: 41420_2024_1903_MOESM1_ESM.pdf-19-IL15

Genes (43): SPATA22, OR10G2, SPSB4, CIMIP7, REELD1, IL23R, KRT6A, DDX53, EML5, MYO7A, AADACL2, CPB2, ASB11, OR2G2, PRKACG, FAM227A, OGN, MAP3K9, MRPL23, OR10T2, PLD4, MS4A15, HKDC1, IFI44, WFIKKN1, SP140, IL1RAPL2, HAP1, LRRC63, ARMH1, SMIM9, PCK2, SLC24A4, DHRS4, VMAC, TNFSF15, CALHM4, SLC60A1, C4orf50, FADS3, KCNJ13, MEIS1, S100A8
Column: 41420_2024_1903_MOESM1_ESM.pdf-20-OR10G4

Genes (42): PTGDR2, DEFB125, ANOS1, C8orf58, OR8U8, EIF4E1B, PIWIL2, LGR5, LYPD5, FOXG1, KLHL38, FBP1, OSM, TUBAL3, PDZD4, VEGFA, CHRNA10, DLG3, SPACA3, GPR87, PCID2, GPR174, GRID1, KLF4, ADAMTS15, CAMKV, OR10C1, ADAMTS16, TRIML1, FAM204A, OR2V2, CSF3, OR4A47, NEUROD1, PCDHGB2, FOXD2, SARM1, GPR27, EPSTI1, NOTCH3, NOXRED1, ZIC3
Column: 41420_2024_1903_MOESM1_ESM.pdf-21-DCLK1

Genes (45): C8orf89, PDZK1, IFNA10, TAS2R13, TSGA10IP, TEX26, SYCP1, TMPRSS11E, KRTAP10-11, FXN, RNF17, KRTAP12-2, DPYS, TRPC7, CEBPB, IDO1, MEIOC, NECAB2, SMIM10L2A, CLEC2D, BTLA, ERBB4, OR5BS1, CCDC158, LIF, KIR2DS4, C1QTNF9, AMER3, KRT77, PCDHA1, SGCZ, PSAT1, OTULINL, OR2T27, CTAG2, FER1L6, SRRM3, MAPT, PNMT, FAM47A, CCDC27, OR2T10, PLP1, CKMT2, ZNF316
Column: 41420_2024_1903_MOESM1_ESM.pdf-22-HDAC8

Genes (44): RRH, CAPS, MTCL3, SPMIP11, PCDHA13, COL4A6, GRIP1, CENPE, ETNPPL, LELP1, REN, ACSM4, DPPA5, RYBP, BMP4, DDIT3, CLEC20A, CDY2A, OR8A1, MAFA, PLEKHA6, CXCR1, DLGAP1, SLC6A9, SFRP4, COL9A1, PCSK1N, ULBP1, ZBTB8B, DPEP2, SIAH3, WFDC5, BEND5, CR1, TCF23, INSYN2A, OR5AU1, PRR21, F2RL3, GCNT7, ABRA, TMEM210, ETDB, GREM2
Column: 41420_2024_1903_MOESM1_ESM.pdf-23-AL031847_2

Genes (45): GHSR, TRIB3, KLC1, PRG2, BSX, SLC10A1, PPP1R42, SLC16A9, TMEM101, STX1B, RASD1, ASB18, SLC22A8, EID1, C12orf71, RASL11A, GAGE7, MC3R, PROZ, S100A14, TLR10, CMKLR1, IL17REL, OR10AD1, OR2L3, ACKR1, CFC1, C1orf159, CNDP1, DEFB130B, NPY5R, ADM2, MTUS2, ZNF835, CXCL2, PRR18, UBQLNL, MEP1A, CSN3, C2CD4B, LURAP1L, DDIT4, MOGAT3, CASP14, TRMT1
Column: 41420_2024_1903_MOESM1_ESM.pdf-24-OR5B21

Genes (47): HSPA5, AMELX, TIPE2, APOBEC3A, PENK, HMOX1, PFKFB1, VN1R5, ZBTB7C, ALDH1L2, CORIN, RNF212B, AGTR1, NIBAN1, VLDLR, LIN28A, OVOL2, PRAC2, RD3, CDCP2, POM121L2, HECW1, DNAJB9, FIGLA, IGFL3, LACTBL1, CACNG7, SEZ6L, CACNA1D, OR4X2, PCDHA12, DRD5, KIF17, SERTAD1, SERTM1, MYBPHL, PLPPR1, BRSK2, B3GALT2, SLC22A3, SLC1A4, IP6K3, FRG2B, HSPA6, ERICH6, STC2, OPN1MW3
Column: 41420_2024_1903_MOESM1_ESM.pdf-25-SPATA31A3

Genes (17): CFAP206, OR2C1, OR5H6, CYP2A7, TCIM, HERPUD1, SLC17A1, ZG16, MBOAT4, RGS18, CDH17, RUBCNL, CCR3, C2CD4A, TP53TG5, ITPRID1, GOLGA7B
Column: 41420_2024_1903_MOESM1_ESM.pdf-26-KDF1

Genes (39): MTHFD2, IGFBP1, AMDHD1, STC2, NDRG1, GDF15, ALDOC, CA9, GARIN4, SDS, S100A14, CRH, PCK2, PSAT1, HAL, ITGB4, PPP1R15A, HDAC11, SERPING1, BHLHE41, ASNS, DDIT4, TCIM, ANKRD37, F2, IDH2, HSPA8, TMEM230, OSGIN1, MYO1D, TRIB3, PCSK9, SERPINE1, PHGDH, IGFBP3, CYP24A1, INHBE, FABP1, FGF18
Column: 41420_2024_1903_MOESM1_ESM.pdf-273-SYMBOL

Genes (43): SLC45A3, KIF21B, PMEPA1, GPX8, GARS1, CP, UTP14A, SLC1A4, PYGL, CCND2, CXCR5, GAA, PRKCA, SCARA5, CFAP251, ALDH1L2, NUPR1, HPN, KLF10, LRP1, LHPP, SEMA4B, TNS1, A2M, SPON1, AHSG, SYNE1, PYGM, AKAP12, C1RL, H1-0, BHLHE40, BNIP3, FAM13B, ANGPTL8, ACSS2, IER3, ZNF610, APOL6, CBS, HILPDA, ADAMTSL4, SPAG4
Column: 41420_2024_1903_MOESM1_ESM.pdf-274-SLC16A3

Genes (40): NR4A1, CFB, CEACAM1, SCUBE2, NNMT, HMOX1, ANKRD1, ARG2, WIPF3, TP53INP2, FXYD2, S100A9, PEAK3, FADS2, CCNG2, DHTKD1, VLDLR, GPR157, ENO2, CILP2, EFNB2, PLCB1, BMERB1, SLC2A9, GCNA, CKB, KCNK6, KDELR3, CDKL2, CARS1, BNIP3L, ATP2B2, EID3, PAQR8, SLC7A1, SERINC2, PECAM1, LIF, JUN, NECAB2
Column: 41420_2024_1903_MOESM1_ESM.pdf-275-GLRX

Genes (40): ACHE, PKLR, WIPI1, ABCA2, PDE6G, CERCAM, ABCG8, VAT1L, DMTN, COL7A1, FXYD3, KCTD12, XPNPEP2, MUC2, P4HA2, PPFIA4, CDC25A, AK7, LRRC37A3, MYO7B, GAL3ST1, ABAT, FERMT3, THBS1, ABCC3, FLRT2, CHRNA10, PDK1, SMAD7, PLK2, VASH2, QRICH2, UBD, POP1, CTH, CARMIL2, UBE2L6, LRRN4CL, HLA-DMB, MST1
Column: 41420_2024_1903_MOESM1_ESM.pdf-276-MINDY2

Genes (41): SMIM14, HOXA2, NPIPB5, UPK1A, FRG2, SNX19, FOXD4L6, VGF, ACBD4, PLOD2, SLC2A10, CNTNAP1, TMEM214, DEPP1, SCGN, PTGS1, PCK1, AMHR2, SLC22A1, TTLL6, MELTF, PABPC1L, ZNF671, GATA2, SPRR2D, ABCA7, ARL14, UGT2B10, AQP4, BCAT1, CCDC154, F2RL2, LGI4, ATF3, STARD8, IRF4, KCNB1, GPT2, ASIC1, SULF2, SLC16A5
Column: 41420_2024_1903_MOESM1_ESM.pdf-277-ZNF256

Genes (41): DAO, C2, PAK6, PDZD2, H6PD, GDA, CRYL1, EHD2, ESR1, CLDN6, RAB4B, RNF157, SLC38A3, TNS2, SUMO4, LBP, CORO2A, NACAD, ELMO3, C5AR2, RASA4, COL12A1, CSF2RA, ATP2A3, MIP, ARHGEF37, LRRC43, UGT1A1, SLC12A3, FXYD5, ERFE, SDHAF4, SLC6A9, DHRS2, DCAF4L1, POLR1G, ZNF416, CIDEC, BNIPL, YIPF2, RNASE4
Column: 41420_2024_1903_MOESM1_ESM.pdf-278-PDE9A

Genes (27): ADM2, FES, DLGAP1, AGAP2, CGREF1, SGK1, MUC5B, FAM131C, CHAC1, KANK3, GNG4, DEPTOR, CEL, EPHX3, ACE, AHNAK2, PFKFB4, FBXW8, PIGZ, C6orf141, FAM171A1, FMNL1, SHISA9, ARC, EVL, ADSS1, KRT81
Column: 41420_2024_1903_MOESM1_ESM.pdf-279-C5AR1

Genes (36): LGR4, LTK, LOX, TRPV2, TEF, CCK, ZNF667, KRT80, MORN4, EPPK1, GPR35, MEIS3, TAT, CLDN11, HEY1, VCAM1, NCF2, TRIP6, OPRL1, PRKCG, NR0B1, PIP5KL1, TOMM6, GYS2, B4GALNT2, CSTPP1, TCEA1, COL6A2, CLYBL, INSM2, MYLK2, FUT3, WNK4, TLE2, ULBP1, FBXL16
Column: 41420_2024_1903_MOESM1_ESM.pdf-280-LDHD

Genes (33): TIMP3, KCNMB4, GPR137B, PPP1R14A, PHF24, GPR75, SARM1, KLF15, SLC1A2, NUP210L, ENO3, C2orf81, C11orf96, SULT1B1, FRG2C, FAM234A, FAM20A, TBC1D8B, MYH3, FXYD6, NPIPB11, P3H3, SVEP1, NGEF, JAK3, TMEM150B, CACNG6, EYS, HLA-DOA, NPIPB3, CHRNB2, COL6A1, SHANK2
Column: 41420_2024_1903_MOESM1_ESM.pdf-281-DRG1P1

Genes (36): DLX3, VSTM5, CDH23, CCDC17, PLB1, CLDN7, CUZD1, FZD2, KLF4, RIMS3, ENTPD2, FJX1, HK2, H4C5, CD300A, GRM2, BRSK1, ART4, SBK1, TP53TG3E, KAZN, ACVRL1, CREB3L1, RSPH6A, ICAM5, OPN3, HSPE1-MOB4, ACTA1, VSTM1, SLCO2B1, ST3GAL1, RAPGEF4, SAMD11, AASS, TRAPPC6A, SH2D1B
Column: 41420_2024_1903_MOESM1_ESM.pdf-282-JDP2

Genes (25): ITGA10, PARVB, LY96, TMEM91, ITGA3, ZMYND15, FAM117A, PLAT, RIMBP3B, IL21R, ASPG, LCT, SH3BP2, THSD4, LIMD2, KRT17, ARMH1, FAM13A, ALDH6A1, MAGED4B, SYT7, CYS1, PAX8, RPH3AL, BAIAP3
Column: 41420_2024_1903_MOESM1_ESM.pdf-283-AC090192

Genes (33): C3orf18, PLCD1, SNAPC4, MAGED4, TMEM8B, SEMA6B, PRODH, REM2, AKNA, H4C2, SV2A, PKD1L2, ZSWIM4, LY6G6C, FGF8, ALPK3, ODAD4, ABCA3, TRANK1, ZDHHC8, RBPMS2, S100A2, CSF3R, CPLX2, SLC6A3, ZNF229, DQX1, MARCHF3, SAMD12, AHRR, ERFL, H2AC12, SLC1A7
Column: 41420_2024_1903_MOESM1_ESM.pdf-284-ALOXE3

Genes (35): RND3, LRRC3, MAGEA2B, GFY, RBM23, ADRB2, PCDH9, NRCAM, GNG7, ACBD7, ZDHHC11B, TRIM67, CAPN8, SPIB, H1-4, ABCG4, ALPK1, CCDC136, LAT, H4C11, HOXD9, MAFB, SLFN14, HPSE2, SLC29A4, TBC1D5, SYT11, GDPD2, PALM, RRH, CELF6, KCNN1, FOXD4L3, TMEM106A, OSCAR
Column: 41420_2024_1903_MOESM1_ESM.pdf-285-PRSS22

Genes (31): SLC25A45, CDKN1C, TMEM92, CDK5R1, UCN2, FGR, PPM1M, PAQR4, PCDH10, ST14, SERINC4, ZNF556, EFHD1, PAX2, ARHGEF4, TBR1, C1GALT1C1, ZNF296, CCNJL, TAC1, OR1F1, HSD17B12, ARRDC4, GPR84, EPOR, GAS6, CSTA, KLC3, CRYM, NR1D1, CHD5
Column: 41420_2024_1903_MOESM1_ESM.pdf-286-JCADP1

Genes (31): ARL4D, SARDH, SLCO4C1, TNFRSF1B, NYAP1, SRPX, H3C12, EGR2, ORAI2, A4GALT, D2HGDH, TMEM178A, TMEM121B, CYP21A2, MCHR1, MMP23B, SNORC, ZNF528, RPL17-C18orf32, CAMKV, SYNE3, SERPINA5, DSC3, C1orf105, ADAM19, SPMIP8, ADH1A, RAPSN, CKM, H4C8, CALN1
Column: 41420_2024_1903_MOESM1_ESM.pdf-287-CDK18

Genes (33): PRR19, DOK6, HDC, RASSF2, SELPLG, ERICH2, NCAM2, NTN5, FXYD1, MYO7A, WNT9A, ETS1, CD226, MST1R, DAG1, SCAMP5, BMP2, NAAA, YBX2, SRGAP2B, SLC35G5, MAP3K14, ATP8B3, FAM209A, PPP1R1C, CFAP97D1, RASAL1, ADAMTS4, TNS4, HSH2D, SCN5A, IL15RA, SLC5A5
Column: 41420_2024_1903_MOESM1_ESM.pdf-288-JAKMIP3

Genes (28): APBB1, DCLK2, SMIM10L2B, PTK7, PIK3R5, ABCG5, TMOD2, MAGEB2, DSCAML1, GRID2IP, AIF1, VSIG1, KCNJ14, RAB3C, SLC35G6, ITGAM, FOXD4L4, HOXD8, CFAP141, ZFP28, RIPOR3, TFF2, EFEMP2, CD300LB, CYP2E1, ZNF254, OR52A1, H4C3
Column: 41420_2024_1903_MOESM1_ESM.pdf-289-PKD1L1

Genes (29): ZNF98, NGFR, TLCD3B, RFPL4AL1, TRIM39-RPP21, NPC1L1, GMPR, OPRD1, BHMT, FBXO36, VWCE, ECHDC3, KIF1A, ANXA13, LAMC3, H4C15, SSC5D, GALNT6, SLC16A4, DRC12, PON1, PNPLA3, ODAM, ZNF460, CHST7, METTL27, SRGN, SFRP1, ZBTB20
Column: 41420_2024_1903_MOESM1_ESM.pdf-290-KLLN

Genes (31): NRTN, SEMA7A, RPA4, GRIN3B, OLFML3, SLC22A31, GP5, CT45A7, TM6SF2, C11orf86, SLC16A6, COX6B2, AKR1B10, CREB5, ADM5, P2RY4, ZBED6, PCDH19, LIMS4, ZNF404, ORAI1, PPP1R3G, LGALS9, AZGP1, ADGRF4, FUT1, GARIN1A, CGB2, TMC8, ASPHD2, LRRC37A2
Column: 41420_2024_1903_MOESM1_ESM.pdf-291-MAGEB6

Genes (26): FUT6, TCP11L2, RC3H1, CHST6, ADAMTS1, TPBGL, MSI1, IL17C, ZNF791, ARHGAP9, MMP25, RFPL4A, PCED1B, HTRA1, VMO1, HCAR3, ALOX5, ZNF497, SRRM3, AFF1, CD177, TNF, SMIM2, GOLGA8N, PAQR6, AQP8
Column: 41420_2024_1903_MOESM1_ESM.pdf-292-RAB3A

Genes (31): AIF1L, KCNAB2, LCAT, MGAT3, RBM15, RTBDN, SLC25A34, EPHA1, CLDN9, ZNF772, FRG2B, TMEM88, SLIT2, HIGD2B, PRRT1, PSG8, DPEP2NB, SYT17, EMP1, ZNF551, ZC3H6, ZIK1, ULBP2, CD274, RSPH10B, PTHLH, FHIT, SLC6A13, FBLN2, PRR15, CYP26A1
Column: 41420_2024_1903_MOESM1_ESM.pdf-293-AC091607

Genes (25): PRAF2, SLC22A8, CLEC10A, SHH, TMEM61, RASA4B, ZNF503, CCL2, SLIT1, CHST8, UCP3, NIPSNAP3B, MYPN, DOK3, SNURF, SLC6A19, MSS51, FER1L6, ADAMTS13, ADAM20, TMEM154, FAM43A, LAT2, SLC1A6, SYNGR3
Column: 41420_2024_1903_MOESM1_ESM.pdf-294-GGTA2P

Genes (31): TRIM40, MYO15A, CNFN, RIMS2, TMEM265, SPOCK2, FOXD4L1, NOXA1, CYP4F22, KLK10, RUFY4, TAF1L, TTLL1, OTUD7A, ETV7, EXD1, OVOL1, PLEKHG6, B4GALNT4, RNF185, DMBX1, KIF4B, ALPK2, CDRT4, H2AC21, GSDMB, VEGFD, HVCN1, SEMA3C, ETV3L, CARTPT
Column: 41420_2024_1903_MOESM1_ESM.pdf-295-RPS4XP1

Genes (29): CALCRL, DCAF8L1, NPIPB12, PKIA, FBLL1, MEI1, PTPRN, ZNF672, TMEM240, RNF208, GDF9, FBXO27, TCF7L1, ZNF462, CCIN, MBNL3, NINJ2, TPPP2, EPHX4, ADAMTS7, EGR3, SOST, PCP4L1, CORIN, PTGR1, FBXW10, NPTX1, FOXD1, GPR132
Column: 41420_2024_1903_MOESM1_ESM.pdf-296-SAMD14

Genes (28): ZNF562, SPATA12, FNDC7, SPICE1, TPD52L1, ZNF841, CENPVL2, NTN1, PYY, KITLG, CD79A, SPMIP1, ZNF628, SCRT1, SLC5A11, KCNH2, PRSS35, INSYN1, PLPPR3, EN2, PEAR1, BGLAP, TSPAN18, MAGEB17, COL11A2, DENND6B, VHLL, RUNDC3B
Column: 41420_2024_1903_MOESM1_ESM.pdf-299-INMT-MINDY4

Genes (27): COPZ2, TMEM163, GREP1, SYCE1L, RSPH10B2, SALL3, IL3RA, RAB43, COL17A1, NOS3, LTA, CGB7, DHFR2, CRACDL, TDRD6, VN1R1, LRIT3, NCCRP1, SLCO5A1, RNF151, ANKRD65, SMIM1, ECT2L, COXFA4L2, LBH, EXOSC6, NXPH4
Column: 41420_2024_1903_MOESM1_ESM.pdf-300-CATIP-AS1

Genes (28): TMPRSS9, KIF26B, ZBTB37, LGALS4, PELI2, SYT3, SH2D3C, HSD17B3, CALHM2, NAV3, SYNC, TSPOAP1, GZMM, ZSCAN18, ANKRD53, OVGP1, KRT78, PALMD, LMF1, PKD1L3, ZNF227, DBH, LILRB3, TEX29, ARHGAP30, LASP1NB, TNFRSF14, ACP5
Column: 41420_2024_1903_MOESM1_ESM.pdf-301-MMP10

Genes (26): F13B, SERPINE2, ZNF135, TGFA, H2BC8, PAX5, CHRM5, FOXL2, ST8SIA3, NOVA2, CDH4, MAP1LC3A, EPB41L4A, CTRB2, RIC3, RGMA, NTNG2, MSX1, HLX, ABCB6, WFIKKN2, C1orf210, GIPR, GSTA1, KCNAB3, TESK2
Column: 41420_2024_1903_MOESM1_ESM.pdf-302-PYGO1

Genes (25): ZNF84, CDHR1, PTAFR, RGCC, DHH, KCNV2, MROH2A, SLC39A2, CFP, CD22, DNAJC5B, H2AC14, NME5, IRX4, ACTL7B, FABP6, TEX35, ZNF534, MIA, BTN3A3, KRT86, CASKIN1, ZNF577, H3C1, CCDC81
Column: 41420_2024_1903_MOESM1_ESM.pdf-303-H4C14

Genes (27): MMP19, C5orf24, HTRA3, RAB40AL, DLX6, SDK2, SH2D7, ISM2, HEPH, PAG1, CNKSR1, FAM3B, ACTL6B, FYN, EEF1AKMT3, CXCR4, ABCA6, LYPD1, NT5C1B, FOXD4, SOSTDC1, CENPVL1, PXDN, SLC2A12, SLC52A1, ESAM, PNMA5
Column: 41420_2024_1903_MOESM1_ESM.pdf-304-CSNK1G2-AS1

Genes (26): FAM180B, LRMDA, CCNA1, TUBA3E, CTRL, GPR135, NPAS4, PRR5L, PIANP, HSPB7, MYH7B, BCHE, PLAG1, TP53AIP1, RHBDL1, LBHD1, GLS2, CST7, ARMS2, ANKLE1, SYCE2, TTC6, ACRBP, HSF5, SAG, TFDP3
Column: 41420_2024_1903_MOESM1_ESM.pdf-305-JPH3

Genes (16): PKLR, SLC2A1, H2BC21, PFKP, HK2, ENO3, ALDOC, PFKFB3, ENO1, ALDOA, PECAM1, PGK1, SUMO1, PFKL, ENO2, GPI
Column: 41420_2024_1903_MOESM1_ESM.pdf-313-Antibodies

Paper: PMC10933424
